Paper: PMC6883355
Gene lists read by software from the paper's tables and supplementary files (Rummagene). Names were converted to human gene symbols, whatever the organism studied; row order is not kept.

Column: v1.xml-Table_1-Level_of_Injury
Genes (6): C3, C4A, C5, C6, CD2, SLC25A5
